Paper: PMC9196113
Source: Rummagene, which extracts columns of genes from supplementary tables. Genes are given as human symbols even where the study used another organism, and not in the table's order.

Column: nihms-1784456.nxml--Target
Caption: with promising preclinical and clinical data that are currently advancing toward/actively in clinical trials (**Table 1**)  Summary of Completed and Ongoing Clinical Trials Targeting Specific Molecular Contributors to Cerebral EdemaAVPCOX2S1PSUR1-TRPM4VEGFAQP4
Genes (5): AQP4, AVP, MBTPS1, MT-CO2, VEGFA
